Paper: PMC1534036
Gene lists read by software from the paper's tables and supplementary files (Rummagene). Names were converted to human gene symbols, whatever the organism studied; row order is not kept.

Column: 1471-2164-7-101-S1.xls-Suppl_genes-Unnamed_2; 1471-2164-7-101.nxml--Gene; 1471-2164-7-101-S2.xls-Suppl_genes-Unnamed_2
Caption: hits for 61 out of 69 (88.4%) of the quail-originated markers (Table 1) [see **Additional file 1**]  Additional File 1Top BLASTN hits of Japanese quail microsatellite markers on the chicken genomic sequence. This table describes details on the BLASTN hits of the quail microsatellite markers on the chicken genome: chicken chromosome, position in bp, % similarity, lengths of the alignment, alignment score and e-value. When microsatellites were found in the chicken sequence, they were reported  Click here for file
Genes (18): COPS5, PKIA, CKB, ABCB6, RGS20, FASN, BCL2, ZBTB14, TYR, BRSK2, PRKDC, ROCK1, CEBPD, GDAP1, EYA1, MOS, PENK, GATA6
